Gene lists read by software from the paper's tables and supplementary files (Rummagene). Names were converted to human gene symbols, whatever the organism studied; row order is not kept.

Genes (21): BTLA, CD160, CD244, CD274, CD96, CSF1R, CTLA4, HAVCR2, IDO1, IL10, IL10RB, KIR2DL1, LAG3, LGALS9, NECTIN2, PDCD1, PDCD1LG2, TGFB1, TGFBR1, TIGIT, VTCN1
Column: Table_2.XLSX-Table_S4-Table_S2_Different_immune_factors_were_downloaded_from_the_TISIDB_database
Caption: TISIDB database (Ru et al., 2019), including 24 immunoinhibitors, 45 immunostimulators, and 41 chemokines (**Supplementary Table 2**)  Different immune factors were downloaded from the TISIDB database  Click here for additional data file

Genes (43): CD27, CD276, CD28, CD40, CD40LG, CD48, CD70, CD80, CD86, CXCL12, CXCR4, ENTPD1, HHLA2, ICOS, ICOSLG, IL6, IL6R, KLRC1, KLRK1, LTA, MICB, NT5E, PVR, RAET1E, STING1, TMIGD2, TNFRSF13B, TNFRSF13C, TNFRSF14, TNFRSF17, TNFRSF18, TNFRSF25, TNFRSF4, TNFRSF8, TNFRSF9, TNFSF13, TNFSF13B, TNFSF14, TNFSF15, TNFSF18, TNFSF4, TNFSF9, ULBP1
Column: Table_2.XLSX-Table_S4-Unnamed_1

Genes (41): CCL1, CCL11, CCL13, CCL14, CCL15, CCL16, CCL17, CCL18, CCL19, CCL2, CCL20, CCL21, CCL22, CCL23, CCL24, CCL25, CCL26, CCL27, CCL28, CCL3, CCL4, CCL5, CCL7, CCL8, CX3CL1, CXCL1, CXCL10, CXCL11, CXCL12, CXCL13, CXCL14, CXCL16, CXCL17, CXCL2, CXCL3, CXCL5, CXCL6, CXCL8, CXCL9, XCL1, XCL2
Column: Table_2.XLSX-Table_S4-Unnamed_2

Genes (83): ABCB6, ABCB7, ACO1, ALAS2, ATP13A2, ATP6AP1, ATP6V0A2, ATP6V0D1, ATP6V1A, ATP6V1G1, B2M, BDH2, BMP6, BOLA2, BOLA2B, BTBD9, CP, CYB561, CYB561A3, CYBRD1, EIF2AK1, EPAS1, EPB42, ERFE, FBXL5, FLVCR1, FRRS1, FTH1, FTHL17, FTL, FTMT, FXN, GDF2, GLRX3, HAMP, HEPH, HEPHL1, HFE, HIF1A, HJV, HMOX1, HMOX2, HPX, HYAL2, IFNG, IREB2, ISCU, LCN2, LTF, MELTF, MYC, NCOA4, NDFIP1, NEO1, NUBP1, PICALM, RHAG, SCARA5, SLC11A1, SLC11A2, SLC22A17, SLC25A28, SLC25A37, SLC39A14, SLC39A8, SLC40A1, SLC46A1, SLC6A9, SMAD4, SOD1, SOD2, SRI, STEAP1, STEAP2, STEAP3, STEAP4, TF, TFR2, TFRC, TMPRSS6, TTC7A, VMA12, VMA22
Column: Table_1.XLSX-Table_S1-Table_S1_520_genes_obtained_from_14_iron_metabolism-related_gene_sets
Caption: removing the overlapping genes, the gene sets associated with iron metabolism contained 520 genes (**Supplementary Table 1**)  Five hundred twenty genes obtained from 14 iron metabolism-related gene sets  Click here for additional data file

Genes (6): HFE, IFNG, ISCU, SLC39A8, SLC6A9, STEAP2
Column: Table_1.XLSX-Table_S1-Unnamed_1

Genes (33): ALAD, ALAS1, ALAS2, AMBP, ATP5IF1, BDH2, BLVRA, BLVRB, COX10, COX15, CPOX, FECH, FXN, HMBS, HMOX1, HMOX2, HPX, IBA57, IREB2, NFE2L1, PGRMC1, PPOX, SLC11A2, SLC25A38, SLC25A39, SLC6A9, SRRD, TMEM14C, TSPO, UGT1A1, UGT1A4, UROD, UROS
Column: Table_1.XLSX-Table_S1-Unnamed_2

Genes (14): ABCB6, ABCB7, ABCC5, ASIC3, CFAP276, FLVCR1, FLVCR2, HPX, HRG, LCN2, PGRMC2, SLC22A17, SLC46A1, SLC48A1
Column: Table_1.XLSX-Table_S1-Unnamed_3

Genes (64): ABCB6, ABCB7, ACO1, ALAS2, ATP13A2, ATP6AP1, ATP6V0A2, ATP6V0D1, ATP6V1A, ATP6V1G1, BMP6, BOLA2, BOLA2B, CP, CYB561, CYB561A3, CYBRD1, ERFE, FLVCR1, FRRS1, FTH1, FTHL17, FTL, FTMT, FXN, GDF2, GLRX3, HAMP, HEPH, HEPHL1, HFE, HIF1A, HJV, HMOX1, HPX, IFNG, IREB2, ISCU, LCN2, MYC, NCOA4, NDFIP1, NUBP1, SCARA5, SLC11A1, SLC11A2, SLC22A17, SLC39A14, SLC39A8, SLC40A1, SLC46A1, SLC6A9, SMAD4, SOD1, SRI, STEAP2, STEAP4, TF, TFR2, TFRC, TMPRSS6, TTC7A, VMA12, VMA22
Column: Table_1.XLSX-Table_S1-Unnamed_4

Genes (57): ABCB6, ABCB7, ABCC5, ARHGAP1, ASIC3, ATP7A, B2M, CFAP276, CLTC, CP, CYBRD1, DNM2, FLVCR1, FLVCR2, FTH1, FTHL17, FTL, FTMT, HAMP, HEPH, HEPHL1, HFE, HPX, HRG, IFNG, IREB2, ISCU, LCN2, LMTK2, LTF, MCOLN1, MELTF, MMGT1, NECTIN1, PGRMC2, RAB11B, REP15, SCARA5, SFXN1, SLC11A1, SLC11A2, SLC22A17, SLC25A28, SLC25A37, SLC39A14, SLC39A8, SLC40A1, SLC46A1, SLC48A1, SLC6A9, STEAP2, STEAP3, STEAP4, TF, TFR2, TFRC, TTYH1
Column: Table_1.XLSX-Table_S1-Unnamed_5

Genes (41): ABCE1, ACO1, ACO2, BRIP1, CDK5RAP1, CDKAL1, CIAO3, CIAPIN1, DDX11, DNA2, DPYD, ELP3, ERCC2, ETFDH, EXO5, IREB2, ISCA2, LIAS, MOCS1, MUTYH, NDUFS1, NDUFS2, NDUFS7, NDUFS8, NDUFV1, NFU1, NTHL1, NUBP1, NUBP2, NUBPL, POLD1, POLE, PPAT, PRIM2, REV3L, RSAD1, RSAD2, RTEL1, SDHB, TYW1, TYW1B
Column: Table_1.XLSX-Table_S1-Unnamed_6

Genes (198): ABCB6, ABCG2, ACKR1, ACP5, ACSL6, ADD1, ADD2, ADIPOR1, AGPAT4, AHSP, ALAD, ALAS2, ALDH1L1, ALDH6A1, ANK1, AQP3, ARHGEF12, ARL2BP, ASNS, ATG4A, ATP6V0A1, BACH1, BCAM, BLVRA, BLVRB, BMP2K, BNIP3L, BPGM, BSG, BTG2, BTRC, C3, CA1, CA2, CAST, CAT, CCDC28A, CCND3, CDC27, CDR2, CIRSR, CLCN3, CLIC2, CPOX, CTNS, CTSB, CTSE, DAAM1, DCAF10, DCAF11, DCUN1D1, DMTN, E2F2, EIF2AK1, ELL2, ENDOD1, EPB41, EPB42, EPOR, ERMAP, EZH1, FBXO34, FBXO7, FBXO9, FECH, FN3K, FOXJ2, FOXO3, FTCD, GAPVD1, GATA1, GCLC, GCLM, GDE1, GLRX5, GMPS, GYPA, GYPB, GYPC, GYPE, H1-0, H4C3, HAGH, HBB, HBD, HBQ1, HBZ, HDGF, HEBP1, HMBS, HTATIP2, HTRA2, ICAM4, IGSF3, ISCA1, KAT2B, KDM7A, KEL, KHNYN, KLF1, KLF3, LAMP2, LMO2, LPIN2, LRP10, MAP2K3, MARCHF2, MARCHF8, MARK3, MBOAT2, MFHAS1, MGST3, MINPP1, MKRN1, MOCOS, MOSPD1, MPP1, MXI1, MYL4, NARF, NCOA4, NEK7, NFE2, NFE2L1, NNT, NR3C1, NUDT4, OPTN, OSBP2, P4HA2, PC, PDZK1IP1, PGLS, PICALM, PIGQ, PPOX, PPP2R5B, PRDX2, PSMD9, RAD23A, RANBP10, RAP1GAP, RBM38, RBM5, RCL1, RHAG, RHCE, RHD, RIOK3, RNF123, RNF19A, SDCBP, SEC14L1, SELENBP1, SIDT2, SLC10A3, SLC11A2, SLC22A4, SLC25A37, SLC25A38, SLC2A1, SLC30A1, SLC30A10, SLC4A1, SLC66A2, SLC6A8, SLC6A9, SLC7A11, SMOX, SNCA, SPTA1, SPTB, SYNJ1, TAL1, TCEA1, TENT5C, TFDP2, TFRC, TMCC2, TMEM9B, TNRC6B, TNS1, TOP1, TRAK2, TRIM10, TRIM58, TSPAN5, TSPO2, TYR, UBAC1, UCP2, UROD, UROS, USP15, VEZF1, XK, XPO7, YPEL5
Column: Table_1.XLSX-Table_S1-Unnamed_7

Genes (148): ABCE1, ACO2, ACP5, ADI1, AGMO, ALKBH1, ALKBH2, ALKBH3, ALKBH8, ALOX12, ALOX12B, ALOX15, ALOX15B, ALOX5, ALOXE3, AOX1, BBOX1, CALR, CDO1, CH25H, CYGB, CYP11A1, CYP11B1, CYP11B2, CYP17A1, CYP19A1, CYP1A1, CYP1A2, CYP1B1, CYP20A1, CYP21A2, CYP24A1, CYP26A1, CYP26B1, CYP26C1, CYP27A1, CYP27B1, CYP27C1, CYP2A13, CYP2A6, CYP2A7, CYP2B6, CYP2C18, CYP2C19, CYP2C8, CYP2C9, CYP2D6, CYP2D7, CYP2E1, CYP2F1, CYP2J2, CYP2R1, CYP2S1, CYP2U1, CYP2W1, CYP39A1, CYP3A4, CYP3A43, CYP3A5, CYP3A7, CYP46A1, CYP4A11, CYP4A22, CYP4B1, CYP4F11, CYP4F12, CYP4F2, CYP4F22, CYP4F3, CYP4F8, CYP4V2, CYP4X1, CYP4Z1, CYP51A1, CYP7A1, CYP7B1, CYP8B1, DNAJC24, DOHH, EGLN1, EGLN2, EGLN3, ETHE1, FA2H, FAXDC2, FBXL5, FDX1, FECH, FTH1, FTHL17, FTL, FTMT, FTO, FXN, HAAO, HBA1, HBA2, HBQ1, HBZ, HEPH, HIF1AN, ISCA2, ISCU, JMJD6, KDM3A, KDM7A, LCN2, LTF, MELTF, MIOX, MSMO1, NFU1, OGFOD1, OGFOD2, OGFOD3, P3H1, P3H2, P3H3, P4HA1, P4HA2, P4HA3, P4HTM, PAH, PHF2, PHF8, PHYH, PLOD1, PLOD2, PLOD3, PPEF1, PPEF2, PTGIS, RIOX1, RRM2, SC5D, SCD, SCD5, SNCA, TBXAS1, TET1, TET2, TF, TH, TMLHE, TPH1, TPH2, TYW5, XDH
Column: Table_1.XLSX-Table_S1-Unnamed_8

Genes (10): ALAD, ALAS1, ALAS2, COX10, COX15, CPOX, FECH, NFE2L1, PPOX, TSPO
Column: Table_1.XLSX-Table_S1-Unnamed_9

Genes (31): ABAT, ACO1, ALAD, ATG5, ATP7A, B2M, BCL2, BECN1, BMP6, CCND1, CPOX, CYBRD1, CYP1A1, DRD2, FXN, G6PD, HAMP, HFE, HIF1A, HMOX1, MAP1LC3A, PDX1, SLC11A2, SLC40A1, SLC6A3, SNCA, TF, TFAP2A, TFF1, TFR2, TFRC
Column: Table_1.XLSX-Table_S1-Unnamed_10

Genes (23): AIFM3, AOX1, BOLA2, BOLA2B, CIAPIN1, CISD1, CISD2, CISD3, FDX1, FDX2, FECH, FXN, GLRX2, GLRX5, ISCA1, ISCA2, ISCU, NDUFS1, NDUFV2, RFESD, SDHB, UQCRFS1, XDH
Column: Table_1.XLSX-Table_S1-Unnamed_11

Genes (58): ABCG2, ACO1, ATP6AP1, ATP6V0A1, ATP6V0A2, ATP6V0A4, ATP6V0B, ATP6V0C, ATP6V0D1, ATP6V0D2, ATP6V0E1, ATP6V0E2, ATP6V1A, ATP6V1B1, ATP6V1B2, ATP6V1C1, ATP6V1C2, ATP6V1D, ATP6V1E1, ATP6V1E2, ATP6V1F, ATP6V1G1, ATP6V1G2, ATP6V1G3, ATP6V1H, CAND1, CP, CUL1, CYBRD1, FBXL5, FLVCR1, FTH1, FTL, FTMT, GLRX3, HEPH, HFE, HMOX1, HMOX2, IREB2, LCN2, MCOLN1, NEDD8, RPS27A, SKP1, SLC11A2, SLC22A17, SLC40A1, SLC46A1, STEAP2, STEAP3, TCIRG1, TF, TFR2, TFRC, UBA52, UBB, UBC
Column: Table_1.XLSX-Table_S1-Unnamed_12

Genes (10): CP, FTH1, HFE, HPX, LTF, MT2A, MYC, SRI, TF, TFRC
Column: Table_1.XLSX-Table_S1-Unnamed_13

Paper: PMC9300955
